Paper: PMC5218575
Source: Rummagene, which extracts columns of genes from supplementary tables. Genes are given as human symbols even where the study used another organism, and not in the table's order.

Column: NIHMS65650-supplement-Supplementary_Table_6.xlsx-blast2go_table_20150418_1351_tx-Gene_name
Caption: morphs. Of these, 78% showed consistent morph-specific differences, including amino-acid substitutions, insertions and deletions (**Supplementary Table 6**)
Genes (87): ACSM3, ANKRD11, APRT, ATMIN, ATP2C2, BANP, BCO1, CA5A, CBFA2T3, CDH1, CDH13, CDH15, CDK10, CDT1, CENPN, CHMP1A, CHTF8, CIDEC, CMIP, COG8, COTL1, CPNE7, CRISPLD2, CTU2, CYB5B, CYBA, DBNDD1, DEF8, DPEP1, DRC4, DUSP22, EMC8, FANCA, FBXO31, FOXC2, FOXF1, FOXL1, GALNS, GAN, GCSH, GINS2, GSE1, HAS3, HSBP1, HSD17B2, IL17C, IRF4, JPH3, KCNG4, KLHDC4, KLHL36, MAP1LC3B, MC1R, MEAK7, MLYCD, MPHOSPH6, MTHFSD, MVD, NIP7, PABPN1, PIEZO1, PKD1L2, PLCG2, PPP1R3E, RNF166, RPL13, SDR42E1, SLC22A31, SLC7A5, SNTB2, SPATA2L, SULT2B1, TANGO6, TCF25, TERF2, TMED6, TRAPPC2L, USP10, UTP4, VPS4A, VPS9D1, WFDC1, ZC3H18, ZCCHC14, ZDHHC7, ZFPM1, ZNF469
